Source: Rummagene, which extracts columns of genes from supplementary tables. Genes are given as human symbols even where the study used another organism, and not in the table's order.

Genes (2097): NAP1L4 ARHGAP45 RPL8 H3C12 SH3BGRL3 CYRIB SCP2 CDK5RAP3 ELP1 ZW10 ATP5PD FTSJ3 HEATR1 SOD1 RPS4Y2 RAB3GAP2 SSR4 G6PD GLB1 HOMER3 NCKAP1L CCT6B DDTL GYG1 CDK18 XPO1 H2AC21 LRRFIP1 PCBP1 PKM DDX1 FARSA PRMT1 PSME3 RPS6 H2AC14 HDDC2 IDH1 ATP6V1C1 IFT25 DNAH8 YWHAE P3H1 PHGDH DBNL SEPTIN6 PYCR1 ATP2A3 EIF5AL1 MCM4 GSN DRG1 FSCN1 DOCK11 EEF2 ACTR1A DCTN2 SMARCA5 TWF2 PFN1 HSPA6 GMFG NCLN VPS37B H2BC3 ALAD SETSIP SEC22B NUBP1 PUF60 ESD VBP1 HADH STK26 GMPS PPA1 NUP160 SON LOC101060212 RBM12 TPT1 KIF15 RBM14-RBM4 XPO5 SULT1A1 SERPINB6 RPLP1 ACBD3 CAST SRA1 ACAA1 S100A4 STK4 POTEE UBR7 CHI3L1 UBR2 H2AC20 MMAB CKB EIF2S2 TUBB DHX15 DNAJC13 SEC24C SAR1A GNAI1 PTER ACADVL CUTA CLIC4 DECR1 LGALS9 RPL22 RCOR3 METAP1 LUC7L2 NDUFAF3 SYNCRIP GALM CD2AP PGK1 MYO1F NEK9 BID SATB1 AP1S1 ARF6 ITGB1 ITPA XRN2 VARS1 NUDT3 EHD3 NOMO3 AHCY PLCG2 ACTBL2 RBM12B NCAM2 H3-5 NDUFA5 MTHFD1 CHMP5 KIF5B SSRP1 SLC3A2 UACA PTPN6 TES PTPA NSUN2 LNPEP SNRNP200 SSH3 NUCKS1 AKR7A2 ZNG1B TPM4 RAB32 RAB27A ARPC1B JMJD6 STK3 KTN1 PDAP1 NIPBL ARFGEF1 PRRC2A CALM2 HPCAL1 TUBA1A EMC2 DPP7 H1-0 AKR1A1 OSTF1 CPSF1 RPS5 NIT2 PYCR3 MRPL49 ATP1A4 PECAM1 RNF114 SERPINB8 NCAPD2 PSMA3 LRRC47 DPM1 RPS16 CBFB TCIRG1 PKN1 SFXN1 COPG1 CLTC DOCK2 H2BC21 COPB2 MATR3 SEC61B RPL26 ALDH6A1 CAMK1D NUMA1 PCBP3 SNRPD2 EIF1 PSMD6 ACAD9 RPS26 CAP2 GDI1 NAT10 ZNG1A INTS13 EIF1AX OTUD6B POLR1A HMGCS1 GET3 TOP2A H2BC11 PRTN3 NEDD8 EIF3A PSMD1 H2AC13 NUDCD3 TSNAX PSMB8 TUBA3C COPA VCP DDX17 KRT5 GOLGB1 GOLGA7 ELOC CPNE1 FAF1 ANP32A PSMD3 NOP56 KRT1 GRK3 CPT2 H3C11 PAXX SMS RPL6 PFKL UBTF PABPC1 AK3 P4HB C17orf75 PSMD9 EIF4E H1-3 GTF2F1 LMAN2 ALDH1B1 H2AC4 ANXA6 DIABLO EIF5 HSP90AA1 MPST ATP13A1 ABCD3 THRAP3 PURA TNPO3 MAK16 SEC23B AP1M1 CKAP5 PEPD CPNE3 ADAR RUVBL2 RPL18A IGF2R TMOD3 SNX6 RPS27L CHCHD3 APEH PARK7 RAP1B PGLS ARPC5 BRI3BP RPS17 RHOA RAB13 RPL13 TUBB6 ACLY HNRNPCL2 HSPE1 HNRNPDL DTYMK HDAC1 FBP1 CIRBP COPB1 ACP1 TUBB8 RPL19 SMARCC2 HINT2 RPS6KA2 PSME1 MMUT GLO1 TMED4 NMT2 RPS15A SAFB UGDH PRKDC SREK1 RPL15 SELENOF PDIA3 LMNA CHP1 PDE6D DNAJC21 HAT1 HNRNPD TKT TIMM8B CPOX RCN1 ACTL6A SRSF2 AP2M1 RFC4 EIF3CL RAB9A SEC24D ACTC1 IGF2BP2 RASA3 CAPN2 COPZ1 SNX1 APRT SF3B4 HSP90B1 SCAF8 PLXNB2 RAB8A RP2 SYK GEMIN4 H2AC25 PSMB2 PPP3CA BZW2 SMARCD2 RAB7A HNRNPH3 POTEI HSPB1 EIF3C GATD1 UBE2L3 MIF SMARCA4 CCT4 H3C2 ECH1 H4C5 H2AZ1 SEPHS1 C1QBP PGK2 PITPNB TXNL1 FMC1-LUC7L2 PIK3R1 NRBP1 ABCE1 PSMA1 TBCD RING1 STUB1 PIP4K2A TTI1 PXK APPL1 ARHGAP1 SF3B2 KRT28 ANP32E PPP5C CACYBP CRMP1 CS RPS13 BCCIP ALDH9A1 TPD52 CSE1L MTA2 GNS RPS3A OGDH COLGALT1 MSN SART1 SLIRP RPS3 PAK3 EIF3G RIDA MCM5 PCK2 NCAPG2 CLTCL1 LRCH4 RPL37A TPP2 GTF3C1 NUTF2 AP2A1 HNRNPH1 RBM8A SRM MYH9 PRPF4 H4C15 PPCS DNAJC17 CORO1C FABP5 COX4I1 HSPA1L CALU SNF8 S100A8 NAA50 KRT75 HARS2 PABPC1L EIF2A LOC102724594 TOR1AIP1 NAP1L1 PRIM2 ACTR2 ROCK1 DARS1 UBE2K BTK RAB11FIP1 RAB18 PGM1 CPT1A TUBGCP3 HDGF CDC5L NDC80 CYB5B VIM MRPL50 PSMB1 PPP2R5D CSK SPC24 PDLIM1 FIP1L1 ARL6IP5 RPEL1 SORD MAGOH EIF1B VAPA PAF1 HMGB1 PDCD5 H2AZ2 ARHGEF6 ARAP1 MAN2B1 GRB2 HNRNPL CAB39 RBMX SLC25A3 TARS1 PA2G4 ANXA2 IRGQ B2M NUP210 NSF FKBP4 KRT25 MRE11 ALDH4A1 TRIP10 ETFA RPS21 VAMP2 AKR1B1 RCOR1 SPR CD276 PCM1 SCRIB CPD PPP2R1B ATP5PF WASHC2C COMMD8 HNRNPF LAMP1 GSTM3 RAC1 YWHAG SAMHD1 CDK11B IGBP1 TMED9 H4C9 VTA1 PPP2R5C ANP32B RBM4 GNB1 CAT ATIC CNDP2 EPRS1 KRT79 TRA2A BCKDHA FANCI BCL2L2-PABPN1 BRD4 NUP62 GLA EIF3L CUL4A GOT1 NLN NDUFB4 TBK1 ATG7 UQCRFS1 PGM2 RTCA KIF5A PRPF6 EPHX1 DHX9 KRT2 KARS1 BOP1 SCAF4 SNU13 COPG2 AIMP1 VDAC1 SSB WAPL ILF2 NUP54 BTAF1 ME2 DNMT1 IARS1 EIF3J RPL10A PI4K2A UBA6 AIMP2 RAB1B DDRGK1 MAPRE1 DCK EIF4B OPA1 SND1 VCL SURF4 CNOT9 NCSTN POU2F1 UQCRB GSTK1 DSTN KRT10 MAPK3 DDX21 MAP4 DDT LGALS1 PGAM1 PHPT1 H2AC15 PAK2 TUBA1B INPPL1 HSD17B4 HSD17B10 PRDX2 CIAPIN1 SCAMP3 PYGB STAU1 STT3A TARDBP AP2A2 SRPRA ACAT2 SRRM2 PNP FARSB CCAR1 ACIN1 TNFAIP8 POLR2C PPP1CA DDX42 EDC4 G3BP1 CYCS RPS4X MTDH STMN2 SEC23A CSTF2 UBA2 PPP1R9B PYCR2 FXR1 VPS13C KIF11 PPP2CB KRAS NDUFS2 CALM1 PRKCD LOC102724334 SMC2 HLA-C SYNE3 H2BC12 IQGAP3 INPP5D DDX39A NCBP1 RDX RAB1A PGP RANGAP1 HNRNPUL1 VIRMA MYL12B TPM3 SNX9 ARHGAP17 NME1-NME2 HNRNPR ATAD2 UCHL5 PSMB3 GAPDH ITGAL PPM1G HIBCH DDI2 PRMT5 UBQLN2 ACACB GMFB FASN LOC102724197 LAMC1 H1-5 PSMA4 KIF5C ERP29 MRPS9 ZYX IDI1 PBDC1 ATP1B3 RPL23 RNF31 H2BC1 ATP1A3 ARHGEF1 SEPTIN9 WDR77 GNAT1 COTL1 VPS26A ALDOA ACTN3 XAB2 RPS14 RCC1 EIF5A2 RBBP4 MIEN1 ELMO2 TPM2 SUN2 GNAT3 TPD52L2 RBM10 MYH14 TOMM40 MYL12A ADSL SNRPA1 PITRM1 NAGA GGA3 USP5 COMMD9 COX5A PFKP CAPZA1 HMGA1 SCFD1 STAT1 KRT6B H2BC26 ASS1 ILKAP MRPL14 EIF3K IDH3A RBBP7 PTPRC PSMC3 SERPINH1 ALDH2 MTHFD2 MRRF GNAI3 GOLGA3 CDC42 FKBP8 CORO1A NIBAN2 BMP8A LYPLA1 DYNC1LI1 ATP5F1C SNX3 TIMM44 DARS2 EHD4 RALB CYC1 LONP1 FMNL1 ERP44 PMVK LMNB2 NARS1 SMCHD1 NEDD8-MDP1 CHAMP1 TUBB2B H4C6 GAA TIMM50 DHFR H3C13 TPP1 DNM1 KPNA3 XPNPEP1 PMPCB RAC3 SNRPE ARF3 HUWE1 AFG2A NIF3L1 STAM2 PCBP2 ETFB PLCB3 ADK DNAJC3 VAMP3 EFTUD2 SNX2 GOPC H4C16 WDR1 PPME1 UBE2N PLIN3 GGCT UGP2 BMP8B TRAPPC3 MTPN EIF1AY CAPG ROCK2 PPIE PSMB4 CDK1 MDH1 LDHA DBI RAB9B KRT15 AARSD1 DDX3Y PCYT2 CAND1 PAICS FH SEC31A SLC16A3 OAT GSPT2 PSMC1 SMAP2 SCLY RPS4Y1 SNAPIN PYCARD H2AC6 ACTB H3C8 GLIPR2 IARS2 PSMB7 PCNA RPE KDM3B IPO9 AP3B1 BCAS2 RAB3D FUS ATP6V1E1 NAPA FKBP5 GFM1 BTF3L4 HNRNPA0 KRT4 SPTBN1 H2BC18 RPL14 NME3 PSMD2 PDCD10 PACSIN2 ATP5PO LZTFL1 TRIM33 DNAJB4 PDCL3 EIF2S3 SNRPD3 MTHFD1L RBMXL1 EIF4G3 NUDCD2 TATDN1 KPNB1 NUP107 SKIC8 UGGT1 HNRNPK NIPSNAP2 SEPTIN8 KYNU CSTB BTF3 KLC1 BAG2 PLPBP MOV10 GLUD1 NUP43 PSME2 TUBB4B PTK2B RPL31 TLN1 ALB CAMK2D FLII SMARCC1 LEMD2 BCAT1 HRAS CHID1 VPS35 AASDHPPT PSAP LSM12 FIS1 ACSL4 RBM14 SNX5 PPP6R3 LAMP2 NIT1 ARHGEF7 CPVL SRI LSM6 PWP2 PREP RAB2A UNC45A PGD FLNC SULT1A4 TUBA3D LDHB FUBP3 BST1 RSU1 BAG6 SMARCA2 MRPL40 ALDH16A1 SRPRB RPL7 TBCE RPS27A KRT6A PAFAH1B3 CNOT7 HSPA2 SAE1 LGALS9B RPL38 LOC102724159 MYL3 BLVRA IPO5 BLMH CBR1 GRHPR PPP2R1A OXSR1 ANKRD17 CNPY2 RPS27 HEBP2 HSPA9 NHERF1 PSMD13 RPL27 COX7A2 TFAM THOC2 PSMC5 H3C7 RSF1 RPL36 NANS PTPRF CCT5 HNRNPC AK2 ARSA LASP1 PKLR EPS15 STAT2 APBB1IP DDOST H3-4 PSMD14 IPO4 PPP1CC TMED2 RAD50 RPL10 ECI1 GCN1 UMPS CARS1 GART H2AC7 NDUFB10 TNPO1 CAPZA2 GPX1 TXNDC12 CFL1 UBQLN4 PARP1 ACAA2 WASF2 H3C1 GLOD4 PRPS1 RPS6KA3 GNAS HSPA1A TBCA LUC7L3 STRBP SCPEP1 RPL3 ENO1 HNRNPA1L2 H3-3B TMEM165 BAZ1A XRCC6 CBX3 NUP205 RBM17 GNB4 CDK2 H4C13 ZPR1 RAB5B H2AC17 ADH5 RBM25 GFPT2 RPS8 EHD1 LMNB1 NAA25 RAB8B NUDT21 PRDX6 SCRN3 TARBP1 POR PNPT1 PIH1D1 PRPS2 SNRPB RPLP2 SUCLG2 MRPL1 RPS6KA1 SERBP1 PAIP1 KHDRBS1 MYO6 TUBG2 AARS1 RABL6 IFI35 ANPEP GSTP1 RRS1 MRPL43 OGFR DDX39B RPL24 FLNB PDHX LOC102723728 SMC3 RPSA IRAK4 RPL35 ARL8B SLC25A1 ARF4 FRYL STK24 SRP54 SFXN3 TUBA8 HOOK3 CCT8 ANXA5 NDUFV2 MKI67 DLST PDIA4 DDAH1 CHD3 PPIAL4A ACTN1 ACTN4 DNAJC2 LRRC8C CDC37 SH3BGRL GPI EIF5A CAPZB CBX1 PDS5A STAG2 LYN RPL27A MAD1L1 HSPA5 GRPEL1 LRRC59 SSBP1 TCERG1 PTMA ACOT7 IDH2 SF3B3 PPP6R1 CALM3 H2AX RPN1 RPRD1B NTMT1 TLN2 OXCT1 MYH11 VDAC3 ATP5F1B UBE2V2 PTGES3 RPL7A RAB6B UQCRH MRPS22 DEF6 SUGT1 PPP1R7 H4C3 G3BP2 RPA1 H2BC5 HNRNPAB KRT19 DNM3 VPS4A ALYREF DNAJC9 RPS12 LSM4 EEF1G AGPS POLD1 SUMF2 HSPD1 AP1G1 PPP2R2A HDLBP CSDE1 TRMT10C TUBB2A ETHE1 CLTA RTRAF GANAB AP3D1 CSTA NAA15 VAT1 PSMC4 EFHD2 EIF6 NME2 SF3A1 MAPK1 PTPRJ UBE2NL AAMDC MPP1 SQOR TOMM34 GTF2I SPN ELF1 RPS20 GNG5 NAPRT GIT2 NDUFS1 ACOT1 CTSD TOP1 RAB11A EEF1B2 GRK2 TIAL1 KCNAB2 VASP ANXA11 SMC4 RHEB HGH1 MDH2 EPDR1 H3C3 RANBP2 CRYZL1 S100A6 SRP9 SPTAN1 PRDX5 TYMP RPS28 PIP4K2C NDUFS3 PTBP1 UBA1 RNF20 KRT24 HYOU1 THOP1 GOLPH3L VPS29 ARHGAP4 TAB1 IMPDH1 CDK5 PRDX4 SULT1A3 EIF4H HNRNPUL2 ILF3 RAB6A SH3GL1 UBA52 RELA YARS1 H3C15 CHORDC1 IMPA1 GNAO1 UTRN RNPEP H2AJ MYO18A NFKB1 H3-3A SNRPA MAGOHB COPS8 RPL30 POTEF CYB5R3 CISD2 SF3B1 PGAM4 OLA1 YWHAZ HCLS1 HLA-B ECHDC1 ARMC6 UBA7 PRKAR2A VAV2 ATP6V1B2 DHCR24 SFN DDX5 PFAS ITGB2 SRSF4 LTA4H TNPO2 PRPF8 SNAP23 NOMO2 ILK SPTBN4 CTNNBL1 H3C14 RUVBL1 TRIM28 RPL12 EDF1 ANKHD1 IKBKG CTBP1 AIP ACTA1 PYGL EPS15L1 ACACA ELMO1 EEA1 ATP5F1A GIGYF2 DUSP3 ESYT2 WASHC4 MRPL41 MYO1E SDHA MCM2 CCS DDX18 ARPC5L SLC2A1 ACAP2 TIMCC DDX3X ADGRL2 TUBB4A DNAAF5 HSP90AB1 GFPT1 IWS1 H4C12 VDAC2 PRP4K SMNDC1 WASHC5 SRP68 H1-4 TKFC CBL TRIP12 ARF5 UBC SLC1A5 DHPS DNAJB1 MRPL12 RAC2 LCP1 HYPK ATP6V1A IKBKB RPL13A ARPC4 RPS24 PHB1 NUDT1 RPN2 PPA2 RPS19 NUCLEOLIN SUMO2 PRDX1 ATP2A1 DNPH1 ZNG1F CCDC47 PIN1 TRIP11 PABPC3 WARS1 RPL10L DDX19A RPS7 TOMM22 H4C2 TXN SHMT2 NIFK PABPC1L2B COPS4 SUB1 PARVG CLIC5 KRT9 RPAP3 ATP6V1G1 MRPL46 ARHGDIA CTPS2 ITGA5 TRMT112 RPL28 PAK1 PLEC GIT1 PPP2CA GOT2 DCPS PTGES3L-AARSD1 AHSA1 GTF2B MACROH2A2 PSMD4 MYL1 MYBBP1A MANF PABPN1 SPAG9 SRSF5 TMED10 ARF1 NPM1 SRSF6 TAF15 H2AC8 DNAJC11 SEC11A HSPA14 DOCK8 MAP1S PABPC4 HBS1L DCP1A EZR SF3B6 HADHA CKAP4 VCPIP1 RGS10 NRDC TSLIG3B MEMO1 CTSZ HMMR LMAN1 EIF3I MYL6B H2BC17 SEC13 SSR1 PNN RPL35A MYL6 ATG3 H2AC16 NUDC NSFL1C PRPF40A CHERP EEF1E1 ST13 RNH1 STK25 SMC1A RPS11 CSTF2T HNRNPA3 ALCAM PAFAH1B2 RPL4 HMGB2 POTEJ SCAF11 YWHAH UCK2 SRRM1 GLUD2 TBCB LGALS9C H2BC14 RBM39 SRSF3 RAD21 H3C10 RPL18 SARS2 PDCD4 DDX6 QRICH1 VAV3 SKP1 RAB5C RARS1 PPT1 VAV1 ESYT1 MYCBP AHNAK TUBA4A HSPA8 TMX1 PGRMC1 SFPQ BAX COMT PABPC1L2A CDK11A VPS28 PSMB9 BLVRB PREX1 KRT17 NCALD SATB2 STXBP2 TRAP1 RPS25 EIF4A2 DNAJB11 VAPB H4C14 RPS2 SLC25A5 ATP6V1H GALK1 RPL34 DUT CA2 DPP9 ATG5 NONO TFRC DRAP1 UBAP2L CAPRIN1 TUFM HNRNPM H2AC1 MCM3 CNOT1 PFDN2 MRC2 STAM GUK1 RPIA EIF4A3 APEX1 H2AC18 DLAT LETM1 STX8 FLNA RPL5 SLC25A4 NAE1 ACTN2 SLK UBR4 HEXA IKBIP YBX2 AGT NAA10 TMA7 CNN2 PPP1R14B SRP72 RPL9 DNAJA1 ANXA4 RPS23 EIF2AK2 NAXE STMN1 MRPS31 PLOD3 NAMPT ATAD3A HSPA4 RHOG EBNA1BP2 TOLLIP H4C4 CAD LAP3 ACTA2 NCAPG PDCD6IP GSPT1 ELAVL1 EIF4G1 UCHL3 PAFAH1B1 ARL2 CALR GGACT DHX30 HSPH1 CRKL ACO2 RPS10-NUDT3 RABEP2 USP14 FERMT3 SACM1L PSPC1 TRAPPC2L ZNF207 S100A11 PGAM2 OS9 NPLOC4 RPS15 ATP2A2 KPNA2 RPS29 TSN ENOPH1 CORO1B ATP5F1D SWAP70 IMPDH2 RPL32 GAPVD1 FMR1 PSMB6 AK1 TIMM13 CNPY3 GCDH CAPNS1 ERLIN1 RBM4B GDI2 NCAPH CNP MYH10 IVD SEPTIN5 TPI1 MRPS23 U2AF2 BSG ARPC3 CWC27 PEX14 UBB RAB15 SYMPK FKBP1A RAP1GDS1 H3C4 GGT1 SNRPG SRSF12 RNASEH2C PSMA6 TALDO1 H1-2 XPNPEP3 SNRPD1 XPOT CLINT1 CCDC22 H4C8 DAD1 EIF4A1 GLRX3 PEDS1-UBE2V1 RAB10 ACADM ECHS1 TPR NUCB2 ANKHD1-EIF4EBP3 CDK3 GLMN SETD3 PML HDHD5 CLIC1 CAP1 SLC25A6 PRDX3 OTUB1 RPL17-C18orf32 STK10 RHOC CCAR2 CUL4B AIFM1 WTAP PFDN1 H1-10 RTN4 EIF2S1 ZMPSTE24 DPP3 YBX3 FKBP3 H2AC19 ABHD10 CCT2 FUBP1 SQSTM1 TCEA1 EWSR1 STX4 GNAT2 MSH2 FKBP2 ANXA1 STRN EXOSC6 AP1B1 BPNT1 EEF1D HMGB3 DDB1 ZNG1E CRK PDCD6 ABRACL RRBP1 INF2 MVP KRT27 ARCN1 DES SMARCE1 CLPP RALA SH3GLB1 ARFGEF2 EIF4G2 SOD2 ACTR3 COX6C SKIC2 PSMD12 ATP1A2 LARS1 ARPC4-TTLL3 DAZAP1 APOBR SGTA RPS10 TOMM70 HSPE1-MOB4 ACTG2 KRT76 NUDT5 PSMA2 KRT6C GLRX5 RFC2 ENO2 SDF2L1 CHD5 VPS4B PPIH HARS1 PSMC6 ABI1 UTP18 ACAT1 RPL11 HIBADH PPAT DHX8 DYNLRB1 DNAJA2 ATP2B1 HCFC1 MSH6 HDAC2 NME1 PDIA6 ARHGEF2 GSTO1 API5 TCP1 CCT7 SPTBN2 DNAJC7 SNRNP70 HNRNPH2 ANKRD44 RPL17 P4HA1 CBX5 HSD17B12 NNT POLR2H PLS1 PSMD7 CTSL ALDH18A1 CCT6A FNTA BZW1 HTATSF1 UBXN1 GNAI2 DUSP23 TPM1 CUX1 PSAT1 EIF3E PTBP3 TMPO CORO7 YWHAB H2AC11 NMI SH3BP1 EIF3H MYL9 NRGN PPIA DDAH2 PCMT1 TUBB3 GSR H3C6 CCDC124 PSMD10 EIF5B SNRPN WDR3 SEC23IP FEN1 PSMA8 PDXK CARD9 UBE2V1 HRNR SART3 SF3A3 EIF3B RPLP0 H4C11 MICAL1 SRSF7 STRAP LZIC KHSRP RACK1 H2BC13 EIF3M KRT13 NRAS TBL1XR1 GSS PLOD1 MAGEB2 MACF1 USP7 UBE2M ATXN2L TUBG1 PLAA NUP93 MT-CO2 TYMS ATL3 STX7 EXOSC10 ADPRS QPRT LACTB2 VRK1 CLEC11A TDRD7 HNRNPA1 ASCC3 HNRNPU SAFB2 STAT3 CPSF2 PSMD11 ATP6V1G2 USO1 PRPF19 NACA NOP58 SRRT NMT1 QDPR HPRT1 NPEPPS CORO7-PAM16 KRT16 BCLAF1 RNF40 SKIC3 DCTN1 H2BC9 HNRNPA2B1 TUBAL3 ATAD3C PPID DDX46 PSMA5 RPL23A VAMP8 NASP LTF AFG3L2 SNX12 RTCB TXNDC5 HAX1 PDHA1 ATP1A1 ALDOC UPF1 RAB35 PEBP1 CAPN1 TRIM25 MRPL44 TOP2B DYNC1H1 GRN NDUFA2 ACTG1 SET HLA-A YWHAQ DPYSL3 PIN4 MAT2A WAS CASP1 ENO3 PFDN4 SDHB CTSS CES1 MRPL39 CPSF6 XRCC5 POLR2B POLR2E MDN1 LSS IDE CPM DNAJC8 DNM2 ATP2B4 MLEC SLC4A1AP PDHB DCD CUL1 HP1BP3 PPP1R3G ARHGDIB ERO1A LOC102724737 MACROH2A1 AP2B1 UBQLN1 DLD PPIB GRWD1 RANBP1 GPHN COPE OPLAH PRKCSH POLR2D CDK6 RPS18 DYNC1I2 H2AC12 EEF1A1 TUBB1 LAMTOR1 CAMK1 RPL26L1 HNRNPCL1 PLS3 PSMA7 SEPTIN7 DEK DYNLRB2 ANXA7 IQGAP1 DNM1L UPF2 GADD45GIP1 RPA3 SRP14 CCDC88B TRA2B MCM6 GNAL RAB5A CMPK1 UQCRC1 HSPA4L GLG1 TUBA1C GNB2 SF1 PPIL3 GRIPAP1 CCT3 IRF5 HMOX2 EEF1A2 UQCRC2 CRABP1 NOMO1 CANX U2SURP KRT74 COPS7B ERH LSM8 GOLGA2 RASSF5 IRF2BP2 SUPT6H M6PR ACOT2 METAP2 CFL2 ECPAS EPB41L2 CCDC6 DDX19B MCM7 RNASEH2A KRT8 STIP1 CHD4 RRM1 KDM1A SRSF1 RAB2B ERLIN2 DOCK10 RAB11B TST YBX1 ADSS2 PRKAR1A H4C1 FDFT1 DPF2 TTC1 NUP133 KRT3 GATC TTLL12 RAB14 PPP1CB EPN1 CLIP1 DPYSL2 TUBA3E RPS9 PPP1R12A MAT2B STOML2 TOMM20 CYFIP2 PPIF ELOB MTREX HEXB RMDN1 C1orf50 IRF8 U2AF1 IMMT CYFIP1 DIAPH1 SRSF9 FAH SUPT16H RAP1A MARCKS RBMXL2 SH3KBP1 MRPL53 TAGLN2 SEPTIN11 ATXN10 PGRMC2 LARP1 HSPA1B LRPPRC SRSF10 PLEK MBLAC2 H2BC15 HADHB PPP6C PHB2 KRT14 BUB3 ACY1 ARPC2 RAN EIF3D EIF3F CTPS1 AARS2 BPIFB1 LRMDA BIN2 PSMC2 MYDGF IPO7
Column: ncomms8439-s2.xls-Proteomics-Gene_Symbol
Caption: Supplementary Dataset 1A list of proteins identified in the proteomic analysis

Paper: PMC4490561
